Paper: PMC11081510 (part 1 of 2)
Gene lists read by software from the paper's tables and supplementary files (Rummagene). Names were converted to human gene symbols, whatever the organism studied; row order is not kept.

Column: pcbi.1012068.s014.xlsx-BRCA-The_tumor-specific_driver_genes_identified_by_PDRWH_and_other_methods_for_cancer_type_BRCA_Identified_-_Not_identified; pcbi.1012068.s016.xlsx-Known_driver_genes-Unnamed_6
Genes (39): ABL2 AKT1 ARID1A BRCA1 BRCA2 CASP8 CBFB CDH1 CDKN1B CREBBP CTCF ERBB2 ERBB3 FAT3 FBXW7 FGFR2 FOXA1 GATA3 H3C2 HRAS KMT2C KRAS MAP2K4 MAP3K1 NCOR1 NCOR2 NF1 PIK3CA PIK3R1 PREX2 PTEN RB1 RGS7 RUNX1 SF3B1 SMAD4 TBX3 TP53 ZXDB

Column: pcbi.1012068.s014.xlsx-KIRC-The_tumor-specific_driver_genes_identified_by_PDRWH_and_other_methods_for_cancer_type_KIRC_Identified_-_Not_identified; pcbi.1012068.s016.xlsx-Known_driver_genes-Unnamed_25
Genes (22): ARID1A ASXL1 ATG7 ATM BAP1 KDM5C MAX MTOR NF1 NF2 PBRM1 PIK3CA PTEN RANBP2 RAP1GDS1 SETBP1 SETD2 SF3B1 SPEN STAG2 TP53 VHL

Column: pcbi.1012068.s014.xlsx-LIHC-The_tumor-specific_driver_genes_identified_by_PDRWH_and_other_methods_for_cancer_type_LIHC_Identified_-_Not_identified; pcbi.1012068.s016.xlsx-Known_driver_genes-Unnamed_11
Genes (31): ACVR2A ARID1A ARID1B ARID2 ATM AXIN1 BAP1 BRD7 CACNA1D CDH11 CDKN1A CDKN2A CTNNB1 DHX9 GMPS GNAS HNF1A IDH1 KEAP1 KMT2D KRAS NBEA NF2 NFE2L2 NRAS PIK3CA RB1 RPS6KA3 SMARCA4 TP53 TSC2

Column: pcbi.1012068.s014.xlsx-GBM-The_tumor-specific_driver_genes_identified_by_PDRWH_and_other_methods_for_cancer_type_GBM_Identified_-_Not_identified; pcbi.1012068.s016.xlsx-Known_driver_genes-Unnamed_30
Genes (26): ATRX AXIN1 BCL11B BCOR BRAF CACNA1D CDKN2A DCAF12L2 EGFR FAT4 FGFR4 IDH1 LRP1B LZTR1 MAP3K1 NF1 NRAS PIK3CA PIK3CB PIK3R1 PTEN PTPN11 RB1 STAG2 TET1 TP53

Column: pcbi.1012068.s014.xlsx-STAD-The_tumor-specific_driver_genes_identified_by_PDRWH_and_other_methods_for_cancer_type_STAD_Identified_-_Not_identified; pcbi.1012068.s016.xlsx-Known_driver_genes-Unnamed_12
Genes (34): ACVR2A APC ARID1A ARID2 BCOR BMPR1A BMPR2 CASP8 CDH1 CDH11 CDKN2A CTNNB1 DCSTAMP ERBB2 ERBB3 FBXW7 KMT2D KRAS MAP2K7 NIN PIK3CA PPP3CA PRF1 PRKCB PRRX1 PTEN RHOA RNF43 SDC4 SMAD4 SOHLH2 TOP2A TP53 TRIM49C

Column: pcbi.1012068.s015.xlsx-Genes_used_in_survival_analysis-Unnamed_0
Genes (70): ACTN2 AKT1 ANK2 ANK3 APOB ARID1A ASH1L ATM ATRX BRCA1 BRCA2 CACNA1A CACNA1B CASP8 CDH1 CENPE CHD4 CHD6 CHD7 COL14A1 CREBBP CTCF DMD DNAH8 ERBB2 FASN FOXA1 GATA3 GRIN2A HERC1 HERC2 HTT KDM6A KIF16B KMT2A KMT2C KMT2D LCT LRP1 MAP2K4 MAP3K1 MYH7B MYH9 MYO10 MYO18B NCOR1 NEB NF1 NOTCH2 OBSCN PEG3 PIK3CA PRKDC PTEN RANBP2 RB1 RELN RUNX1 RYR1 RYR2 SETD2 SF3B1 SMG1 SRCAP TAF1 TAF1L TBX3 TP53 TTN UBR5

Column: pcbi.1012068.s015.xlsx-Genes_used_in_survival_analysis-Unnamed_1
Genes (231): ABL1 ACTA1 ACTA2 ACTB ACTG1 ACTR1A AICDA AKT3 ALPL ANKDD1B ANKRD1 ANKRD42 APBB1 APLP2 APOOL ARHGDIA ARL4A ASF1A ATF1 ATF3 ATP2A2 ATP2A3 BCL6 BCL6B BEX4 BRK1 C1GALT1C1 C1QTNF2 C5AR1 CACNG8 CAD CALML5 CAPN15 CASP7 CAT CBR1 CCL20 CCND3 CCNYL1 CD40LG CDK1 CDK17 CDK5 CEBPZ CHP2 CMIP CNN2 COLQ CPLANE2 CRX CTNNB1 CX3CL1 CXCR2 CYP2J2 DCUN1D2 DHDDS DIRAS2 DMP1 DNAJC21 DNAJC8 EFEMP2 EGR3 EHMT2 ELAVL2 ELL ELSPBP1 EPHA2 ERF ERVW-1 EXTL3 F2 FANCM FBXW9 FDX2 FGF2 FKBP10 FOS GALE GEN1 GJC3 GLI4 GNA13 GNAI2 GNE GP1BA GRM7 H2AC17 H4C5 HAS1 HDAC1 HDAC2 HDAC3 HOXB7 HPCAL1 HRAS HSPA5 ICAM3 IL18RAP INSRR IRF6 ISM2 ISYNA1 ITFG1 ITGA2 JDP2 JUN KCNIP1 KDM4D KIF25 KLF4 KLK2 KLKB1 KRAS LGALS9B LGSN LHX9 LMAN1 LPAR5 LPAR6 LRRC4C LRRC61 LRRTM2 MAP3K12 MAP3K8 MAPK14 MAPK3 MAPK4 MAPK6 MAPK8 MARVELD2 MEF2C MELK MMP19 MPHOSPH8 MSRA MYLK4 MYO1G MZF1 NOC2L NQO2 OAS2 OR10G7 OR10G9 OR10S1 OR51B5 PABPC5 PATZ1 PCED1A PDE7A PDP2 PFKM PITX2 PLCZ1 PLD6 PLK3 PMVK PNLIP POLR2F PPP2R2A PPP3R1 PRDM10 PRKAR1A PRKAR2B PTPN1 R3HDML RAB2A RAB40A RAD51B RAD51C RAD52 RANBP9 RAP2C RARA RASD1 REPIN1 RFXANK RHEBL1 RHOQ RIPK4 RPA1 RPAIN RPL12 RPLP0 RPS27L RPS6KA1 RRAD SH3GLB1 SLC18B1 SLC2A7 SMAD5 SMAD9 SMPD1 SNAPC4 SPHK1 SRF SRPX2 STAMBP STXBP4 SULT2B1 TAF6L TCN2 TCP1 TGFB1 TGFBR2 TIMP3 TKTL2 TMCO4 TNFRSF1B TUBA8 TUBB1 TUBG1 TYRO3 UBC UBE2A UBE2D3 UBE2E3 VDR VEGFB WDFY2 WIZ WNT7A WSB2 YWHAG ZC3H18 ZFAND4 ZFP2 ZKSCAN1 ZNF154 ZNF23 ZNF24 ZNF879

Column: pcbi.1012068.s015.xlsx-Genes_used_in_survival_analysis-Unnamed_2
Genes (48): ABCA13 ANK2 ANK3 ARID1A ATM ATRX BAP1 BRCA2 CHD4 CHD7 COL4A5 DNAH2 DNAH7 DNAH9 DST EP300 ERBB4 FAT1 FAT4 KDM5C KMT2C KMT2D MACF1 MTOR MYH2 MYH4 NEB NF1 NOS1 NPHP3 PBRM1 PRKDC PRPF8 PTEN PTPRZ1 ROCK1 ROS1 RYR1 RYR2 SETD2 SYNE1 SYNE2 TP53 TTN USH2A UTRN VHL VWF

Column: pcbi.1012068.s015.xlsx-Genes_used_in_survival_analysis-Unnamed_3
Genes (1539): A2M AAAS AARS1 AASDH ABCA1 ABCA3 ABCB1 ABCB4 ABCB5 ABCC10 ABCC11 ABCC4 ABCC5 ABCC8 ABCC9 ABCD4 ABCF1 ABCG8 ABL1 ABL2 ACACB ACAD10 ACAN ACE ACHE ACIN1 ACLY ACSM1 ACSM3 ACSM5 ACSS3 ACTBL2 ACTG1 ACTG2 ACTL6A ACTL7B ACTL8 ACTL9 ACTN1 ACTN4 ACTR2 ACTR8 ACTRT1 ACTRT2 ACTRT3 ACVR1B ACVR2A ADAM10 ADAM17 ADAMTS18 ADAR ADCY1 ADCY10 ADCY2 ADCY5 ADCY6 ADCY7 ADCY8 ADCY9 AFF2 AGL AGO2 AGO4 AGPAT5 AGRN AHCYL2 AHDC1 AKAP13 AKR1B1 AKR1B15 AKT1 AKT2 AKT3 ALB ALDH1B1 ALDH3A2 ALDOB ALK ALPP ALYREF AMPD1 ANGPT1 ANK1 ANKRD17 ANKRD26 ANKRD27 ANKRD28 ANKRD30A ANKRD36 ANKRD42 ANKRD44 ANKRD50 ANKRD52 ANKRD6 ANKRD66 ANKS1B ANPEP ANXA1 ANXA13 ANXA3 AOC2 AOX1 AP4B1 AP4E1 APAF1 APC APOB APPL1 AR AREL1 ARF1 ARFGEF2 ARHGAP12 ARHGAP25 ARHGAP26 ARHGAP5 ARHGEF1 ARHGEF11 ARHGEF3 ARHGEF7 ARID2 ARRDC3 ASAH2 ASCC3 ASH1L ASH2L ASIC2 ASPM ASXL1 ATAD2 ATAD2B ATF4 ATF6B ATG7 ATIC ATP12A ATP13A1 ATP1A1 ATP1A2 ATP1A3 ATP1A4 ATP2A1 ATP2A2 ATP2C2 ATP4A ATP7B ATP8A2 ATP8B2 ATR ATXN1 AXIN2 AXL AZU1 B2M BACE1 BARD1 BCAN BCL6 BCLAF1 BMP10 BMP2K BMPR2 BMS1 BMX BPI BPTF BRCA1 BRDT BRINP2 BRPF3 BRWD1 BSN BTG4 C16orf96 C1QL3 C3 CACNA1A CACNA1C CACNA1S CAD CANX CAP2 CAPSL CAPZA2 CARD11 CARMIL3 CASP1 CASP10 CASR CAST CAT CATSPERB CATSPERG CBL CBLL1 CCDC47 CCDC88B CCNB2 CCNB3 CCNF CCNG2 CCT8L2 CD109 CD2 CD34 CD4 CD44 CDC14A CDC27 CDC42 CDC42BPA CDC42BPB CDC45 CDC50A CDC6 CDC73 CDH1 CDH10 CDH11 CDH17 CDH2 CDH23 CDH5 CDK12 CDK13 CDK14 CDK15 CDK2 CDK3 CDK8 CDKN1A CDYL CENPC CENPE CEP135 CEP152 CEP164 CERS4 CES1 CFAP65 CFH CFL1 CFLAR CFTR CHAF1A CHD2 CHD3 CHD6 CHD8 CHD9 CHL1 CHMP5 CHRNA1 CHRNA2 CHTF18 CIT CKAP2L CKAP5 CLCN6 CLIC6 CLN6 CLSTN1 CLTC CLU CNNM3 CNOT4 CNTN1 CNTN3 CNTNAP4 COG3 COL11A2 COL14A1 COL15A1 COL1A2 COL22A1 COL2A1 COL3A1 COL4A2 COL4A3 COL5A1 COL5A2 COL6A2 COL7A1 COPA COPB2 CORO1A CPA5 CPLANE2 CPS1 CPSF4 CPT1A CR1 CRB1 CREB5 CREBBP CREM CSF1R CSK CTBP1 CTCF CTNNA1 CTNNB1 CTNND1 CTNND2 CTR9 CTSA CTSB CUL1 CUL3 CUL4B CUL5 CUL7 CUX1 CYB5R4 CYP1A1 CYP4A11 DAND5 DAPK1 DAXX DCAF11 DCHS1 DCLRE1C DCN DCTN1 DCTN2 DDI1 DDX1 DDX18 DDX20 DDX39B DDX3Y DDX42 DDX5 DDX50 DDX55 DDX60L DERL2 DHX29 DHX33 DHX35 DHX36 DIP2B DIS3L2 DISC1 DLD DLG2 DMD DMXL2 DNAH1 DNAH5 DNAH6 DNAH8 DNAJB4 DNAJC10 DNHD1 DNM1L DNMT1 DNMT3A DOCK2 DOCK4 DOT1L DPAGT1 DPYD DPYS DRC8 DSP DSTYK DTX4 DUSP3 DVL1 DVL3 DYNC1H1 DYRK1A DYRK2 DYRK3 DYSF E2F5 ECHDC2 ECI2 ECPAS EEF1A2 EEF1D EFCAB13 EFCAB3 EFCAB6 EFTUD2 EGFR EGR1 EHHADH EHMT1 EHMT2 EIF2B1 EIF2B2 EIF3A EIF4A2 EIF4E EIF4G1 EIF5A ELAVL2 ELL2 ENPEP ENPP2 EP400 EPAS1 EPHA10 EPHA4 EPHA5 EPHA6 EPHA7 EPHA8 EPHB3 EPHB4 EPHX1 EPS15L1 ERBB2 ERBB3 ERCC6L2 ERG ERGIC1 ESPL1 ESPN EXOC4 EXOSC1 EXOSC10 EXOSC9 EYS EZH2 F2 FADS2 FAM13A FANCM FARP2 FASN FBH1 FBL FBLN2 FBLN7 FBN1 FBXL19 FER FERMT1 FERMT2 FES FGD2 FGD6 FGF2 FGF9 FGFR1 FGFR2 FGFR3 FGFR4 FIGN FKBPL FLNB FLNC FLT1 FLT3 FLT4 FMOD FMR1 FN1 FNIP1 FNIP2 FOXO4 FOXP2 FUS FZD10 FZD4 G3BP1 G3BP2 GABRG1 GAK GAPDHS GAR1 GATA2 GATA4 GATA5 GBF1 GCK GDI2 GEMIN5 GGT1 GIGYF2 GLI1 GLI2 GLI3 GLIS2 GLS GNA13 GNAI1 GNAS GNL3L GOLGA3 GP1BA GPC5 GPD2 GPNMB GPR17 GPS1 GPT GRIA1 GRIA4 GRID2 GRIK2 GRIN2A GRM5 GRM6 GRM8 GSK3A GTF3C2 GTPBP4 GUCY2C GUCY2F GUSB HACE1 HADHA HADHB HAS1 HCFC2 HDAC1 HDAC10 HDAC6 HDAC9 HEATR1 HEATR5B HECW1 HELLS HELZ2 HEPHL1 HERC1 HERC2 HERC5 HERC6 HHIPL1 HIF1A HIPK2 HIPK3 HIVEP1 HMGCS1 HMOX1 HNRNPK HOXC8 HOXD4 HRNR HS3ST2 HSP90AA1 HSP90AB1 HSP90B1 HSPA12A HSPA12B HSPA1L HSPA4 HSPA4L HSPA5 HSPA8 HSPA9 HSPD1 HSPH1 HTR7 HTT HUNK HUWE1 IARS1 IDE IDH1 IDH3A IFIT1 IFIT2 IFIT3 IFNA8 IFT88 IGDCC3 IGF1R IGSF22 IKZF3 IL36R IL4R ILKAP IMPDH2 INCENP INKA2 INPP5B INPP5F INPPL1 INSRR INVS IPO4 IPO7 IQGAP2 IRAK1 IRAK3 IRF3 IRS1 IRX1 ISL1 ITGA10 ITGA2 ITGA4 ITGA5 ITGA6 ITGAX ITGB1 ITGB5 ITGB6 ITIH2 ITIH4 ITPRID1 ITSN1 ITSN2 JADE1 JAK1 JAK2 JAK3 JMJD6 JUN KALRN KANK4 KAT2A KAT5 KAT6A KAT6B KAT7 KAT8 KCNA10 KCND2 KCND3 KCNG1 KCNN4 KDM2A KDM4D KDM5B KDM6A KDM7A KDR KEAP1 KEL KIAA0930 KIDINS220 KIF13A KIF13B KIF14 KIF15 KIF17 KIF18A KIF19 KIF1A KIF1B KIF20A KIF20B KIF21B KIF26B KIF27 KIF3A KIF3B KIF4A KIF4B KIF5B KIF5C KIF7 KLC1 KLF3 KLF8 KLF9 KLHDC9 KMT2A KMT2E KNG1 KNTC1 KPNA1 KRAS KRT16 KRT6C KRTAP10-9 LAMA1 LAMB1 LAMC1 LARP1 LARP4 LATS2 LBR LDHC LEP LGR4 LGR6 LGSN LIFR LIG1 LINGO1 LIPE LMNA LONP1 LONRF3 LPIN1 LPIN2 LRBA LRCH1 LRGUK LRIG2 LRIG3 LRP4 LRP5 LRP6 LRPPRC LRRC49 LRRC7 LRRC70 LRRIQ1 LRRIQ3 LRRK1 LRRK2 LRRTM3 LRWD1 LTBP4 LUM LYN LZTS1 MAGI3 MAN1A1 MAN2C1 MANEA MAOA MAP1B MAP2K2 MAP3K1 MAP3K10 MAP3K11 MAP3K15 MAP3K19 MAP3K2 MAP3K5 MAP3K8 MAP4K3 MAP4K5 MAPK1 MAPK12 MAPK14 MAPK15 MAPK4 MAPK6 MAPK8 MARK1 MATK MAX MBP MCC MCF2 MCM2 MCM5 MCM7 MCTP1 MECOM MED12 MED14 MEGF6 MEP1B MERTK MESD MET MGAM MIA2 MIA3 MICAL1 MICAL2 MICAL3 MICALL2 MIDEAS MITF MKI67 MKKS MLH3 MLLT1 MMP11 MMP2 MMP8 MMP9 MMRN1 MMS22L MOB2 MORF4L1 MOXD1 MPP3 MRPS7 MSH4 MSH6 MSN MST1 MTF1 MTHFR MTMR3 MTMR8 MTSS1 MUC4 MUSK MXRA5 MXRA7 MYB MYBBP1A MYBL2 MYH1 MYH10 MYH11 MYH13 MYH7 MYH7B MYH8 MYL1 MYLK MYLK3 MYNN MYO10 MYO15A MYO18A MYO18B MYO1B MYO1E MYO1F MYO3A MYO3B MYO5A MYO5B MYO5C MYO6 MYO9A MYRF NAP1L2 NAT8 NAT9 NAV1 NBR1 NCAN NCOA2 NCOA3 NCOR1 NCOR2 NDOR1 NDUFS1 NEK1 NEK5 NEK9 NET1 NEUROD2 NEXN NF2 NFASC NFE2L2 NFKB2 NGFR NHP2 NIPBL NKX2-2 NLE1 NLRP3 NLRP4 NMT1 NNT NOC2L NOC3L NOL6 NOL8 NOM1 NONO NOP2 NOS2 NOTCH1 NOTCH2 NOTCH3 NOX3 NOX4 NPC1 NPEPL1 NPEPPS NPHS1 NPRL3 NR1I2 NR3C2 NR5A2 NRAS NRCAM NRROS NRXN1 NSD1 NSUN2 NT5C1A NTRK1 NTRK2 NUCLEOLIN NUDT12 NUDT21 NUMA1 NUP205 NUP214 NUP85 NUP98 NVL NXF1 OAS1 OAS2 OAS3 OBSCN OCA2 OCM OGDH OGT OLFM4 OPRM1 OPTC OR10G7 OR13C8 OR2W1 OR51L1 OR52E8 OR5W2 OR6N1 ORC1 ORC5 OSBPL5 OTOA OTOL1 OXA1L PABPC1 PABPC5 PACSIN3 PAFAH1B1 PAK6 PALS1 PARD3 PARD6B PARP12 PARP15 PASK PCBP2 PCDHB3 PCDHGB4 PCK1 PCNA PCNT PCSK2 PCSK5 PCSK9 PDCD11 PDCD6IP PDE10A PDE5A PDE6A PDE6B PDGFRA PDIA6 PDK3 PDLIM5 PDS5B PEAK1 PEG3 PELP1 PEPD PFN1 PGK1 PGR PHB1 PHB2 PHC2 PHEX PHF12 PHF20L1 PHF8 PHLPP1 PI3 PIAS1 PIAS2 PIAS3 PIK3CA PIK3CB PIK3CD PIK3CG PIKFYVE PINK1 PIP5K1A PITPNM1 PITPNM2 PITRM1 PITX2 PKD1 PKD1L1 PKN2 PKN3 PLA2G6 PLCH1 PLD1 PLEC PLG PLIN2 PLOD3 PMS1 POGZ POLA1 POLD1 POLH POLI POLQ POLR1A POLR1B POLR1F POLR2B POTEB2 POTEE PPARGC1A PPEF1 PPFIA1 PPIL4 PPP1R12A PPP1R16B PPP1R7 PPP2CA PPP2CB PPP2R2B PPP3CC PRCC PRDM10 PRDM13 PRDM14 PRDM9 PRDX1 PRKACA PRKACB PRKACG PRKAG1 PRKAG2 PRKCB PRKCE PRKCG PRKCH PRKCQ PRKD1 PRKG1 PRKG2 PROC PRODH2 PRPF19 PRPF40B PRPS1L1 PRPS2 PRPSAP1 PSG3 PSMA3 PSMC5 PSMD3 PTCD3 PTCH1 PTGS2 PTK2 PTK2B PTK7 PTPDC1 PTPN12 PTPN18 PTPN4 PTPRB PTPRH PTPRJ PTPRM PTPRU PXN PYGM QPCT RAB11FIP3 RAB28 RAB8A RAB8B RAC3 RACGAP1 RAD23A RAD52 RAD54L RAD54L2 RAI14 RANBP2 RAP1A RAP2B RAPGEF2 RARA RARS1 RASGRP2 RB1 RB1CC1 RBAK RBBP6 RBL2 RBM28 RBM39 RBPJ RBPJL RCC1 RELA RELB RELN REM1 REST RET RGPD8 RGS6 RHEB RHOB RHOBTB1 RHOJ RICTOR RIMBP2 RIMS1 RIOK3 RIPK1 RIPK2 RIPK4 RLF RND1 RND3 RNF40 RNF43 RNH1 ROCK2 RPH3A RPL4 RPL5 RPS6KA1 RPS6KA3 RPS6KB1 RPTN RPTOR RRBP1 RREB1 RRM1 RRP12 RRS1 SAG SALL4 SAR1B SARDH SARS2 SASS6 SBF1 SBF2 SCN1A SCN5A SDAD1 SEC11A SEC14L1 SEC14L5 SEC61B SEL1L3 SEMA3E SEMA6A SENP5 SENP7 SERPINA1 SERPINB5 SETBP1 SETD1A SETMAR SETX SF3B2 SF3B3 SGK1 SGK2 SH3BP2 SHANK2 SHH SHPRH SIK2 SIPA1L1 SIPA1L3 SIRT1 SIRT4 SIRT7 SKIC2 SLC12A2 SLC12A4 SLC13A1 SLC13A3 SLC15A2 SLC16A1 SLC16A4 SLC17A4 SLC19A2 SLC22A4 SLC22A6 SLC22A9 SLC23A1 SLC25A5 SLC2A14 SLC2A3 SLC30A3 SLC39A10 SLC3A1 SLC3A2 SLC47A1 SLC4A7 SLC5A2 SLC7A2 SLC9C1 SLCO4C1 SLIT1 SLIT2 SLIT3 SLITRK1 SLK SLX4 SMAD2 SMARCA2 SMARCAD1 SMARCAL1 SMARCB1 SMC1A SMC1B SMC2 SMC3 SMOC1 SMPD1 SMUG1 SNAP91 SNED1 SNW1 SORBS2 SOS1 SOS2 SOX9 SP1 SP4 SPAG1 SPAG17 SPG21 SPG7 SPRTN SPRY2 SPTAN1 SPTBN2 SPTBN5 SRCAP SREBF1 SRGAP3 SRMS SRRM2 SRSF1 SRSF4 SSH2 SSR3 SSRP1 ST14 STAG1 STARD13 STAT3 STAT4 STAT5A STAT6 STC2 STK3 STK32B STOML3 STS SUPT5H SUPT7L SUSD5 SUV39H2 SUZ12 SVIL SYNJ1 SYNJ2 SZT2 TAC1 TACR3 TAF1 TAF1L TAF2 TAF4B TAF5 TAF7L TANC1 TARS1 TARS2 TAT TBL1X TBL1XR1 TCERG1 TDRD9 TEK TERT TFG TFRC TG TGM1 THBS1 THRAP3 TIAM1 TIE1 TJP1 TLE6 TLN1 TLR2 TLR4 TLR8 TMC3 TMC5 TMCC2 TMTC3 TMX3 TNC TNFSF15 TNKS TNKS2 TNNT1 TNS1 TNS3 TOMM34 TONSL TOP1 TOP2A TP53BP1 TPH1 TPR TPX2 TRADD TRAF6 TRAP1 TRIM23 TRIM24 TRIM28 TRIM6 TRIO TRIP12 TRIP13 TRPC1 TRPC7 TRPM2 TRPM4 TRPS1 TRPV4 TRRAP TSC2 TSHZ2 TSPYL2 TSSK4 TTBK1 TTC13 TTC24 TTC32 TTK TUBA1A TUBA4A TUBAL3 TUBB TUBB1 TUBB2A TUBB2B TUBD1 TUBG1 TUBGCP3 TUBGCP6 TXN TYK2 TYR TYW2 U2AF2 UBA1 UBA2 UBA6 UBC UBE2A UBE2D3 UBE2H UBE2R2 UBE3C UBL4B UBQLN1 UBQLN4 UBR2 UBR5 ULK1 UMPS UNC13C UNC5C UPRT UQCRC2 USP15 USP2 USP20 USP24 USP50 USP9X UTY VARS1 VAT1 VAV1 VAV2 VCAM1 VCAN VCL VIL1 VPS18 VPS45 VRK1 VRK2 VRK3 VWA5A WASL WDR26 WDR33 WDR5 WDR5B WDR81 WDR90 WDTC1 WIZ WNK1 WNT3A WNT7B WNT9A WT1 XIAP XPC XPNPEP2 XPO1 XPO6 XRCC5 XRN1 XRN2 YARS2 YES1 YIPF7 YME1L1 YTHDC2 ZBP1 ZBTB20 ZBTB40 ZBTB41 ZBTB48 ZBTB49 ZBTB5 ZCCHC14 ZCCHC17 ZDHHC13 ZEB1 ZFAND2B ZFAND4 ZFAT ZFHX3 ZFP69B ZFP82 ZFP91 ZFPM1 ZFPM2 ZFX ZFY ZFYVE16 ZIC5 ZKSCAN1 ZKSCAN2 ZMIZ1 ZMYM1 ZMYM6 ZMYND8 ZNF100 ZNF107 ZNF112 ZNF12 ZNF132 ZNF136 ZNF143 ZNF148 ZNF16 ZNF165 ZNF169 ZNF175 ZNF184 ZNF200 ZNF215 ZNF23 ZNF236 ZNF257 ZNF276 ZNF280C ZNF292 ZNF324B ZNF343 ZNF354A ZNF396 ZNF404 ZNF407 ZNF415 ZNF423 ZNF430 ZNF433 ZNF44 ZNF473 ZNF479 ZNF510 ZNF518B ZNF521 ZNF528 ZNF536 ZNF543 ZNF552 ZNF555 ZNF556 ZNF568 ZNF57 ZNF584 ZNF600 ZNF606 ZNF607 ZNF614 ZNF621 ZNF624 ZNF627 ZNF628 ZNF646 ZNF652 ZNF653 ZNF669 ZNF687 ZNF692 ZNF701 ZNF709 ZNF716 ZNF721 ZNF740 ZNF749 ZNF766 ZNF778 ZNF782 ZNF79 ZNF790 ZNF804A ZNF808 ZNF827 ZNF844 ZNF852 ZNF91 ZNF93 ZNF98 ZSCAN1 ZSCAN16 ZSCAN18 ZXDA

Column: pcbi.1012068.s015.xlsx-Genes_used_in_survival_analysis-Unnamed_4
Genes (189): ABCA13 ABCB1 ABCB5 ABCC8 ADCY2 ADCY8 ALB ALK AMPH ANK1 ANK2 ANK3 ANKRD26 ANKRD30B APC APOB ARID1A ARID2 ATM ATP10A ATP2B2 ATR AXIN1 BPTF C3 CACNA1A CACNA1B CACNA1E CACNA1S CDC42BPA CDH23 CENPE CFB CHD6 CHD9 CHL1 CLTC CNTN1 CNTNAP2 COL22A1 COL4A5 COL5A1 CPS1 CR1 CTNNB1 CTNND2 CTTNBP2 DHX9 DMD DNAH1 DNAH3 DNAH5 DNAH6 DNAH8 DNAH9 DYNC1H1 DYNC2H1 EEF1A1 EP300 EPHA3 EPHA4 EPHB3 ERBB4 EYS FANCM FASN FAT4 FBN1 FLG FLNB FMN1 FN1 GLI2 GLI3 GRIA1 GRIA2 GRIP1 HDAC9 HECW1 HECW2 HERC1 HERC2 HNF1A HSPG2 HTT HUWE1 IDH1 IGF1R IGF2R INSRR ITPR1 JAK1 KANK1 KIF14 KIT KMT2A KMT2C KMT2D LAMA1 LRP1 LRP1B LRP2 LRRC7 LRRIQ1 LRRK1 LRRK2 MACF1 MAP1B MAP2 MECOM MGAM MKI67 MUC16 MUC5B MYH1 MYH15 MYH4 MYH7 MYH8 MYO10 MYO18A MYO18B MYO1E MYO3A MYO6 MYO7A NCOR2 NES NF1 NLRP3 NOS1 NOTCH3 NOTCH4 NRXN1 NSD1 NUP214 OBSCN PCNT PDE6B PIK3CA PLCB1 PLEC POLQ POTEH PRKDC PRKG1 PTPRZ1 RANBP2 RB1 RBL2 RELN REV3L RGPD4 RPS6KA3 RYR1 RYR2 SCN10A SCN1A SCRIB SETD2 SHANK1 SLIT2 SPEG SPTAN1 SPTBN1 SRCAP SYNE1 SYNE2 TAF1L TEK TEP1 TG TLN1 TP53 TRIP12 TRPA1 TRPS1 TSC2 TTN USH2A VCAN ZFPM2 ZNF208 ZNF469 ZNF521 ZNF536 ZNF578 ZNF831 ZNF91

Column: pcbi.1012068.s015.xlsx-Genes_used_in_survival_analysis-Unnamed_5
Genes (985): AAK1 ABCA1 ABCA3 ABCB11 ABCB4 ABCC1 ABCC2 ABCC3 ABCC4 ABCC6 ABCG1 ABCG5 ACACB ACAN ACE ACLY ACO2 ACTC1 ACTL7A ACTL9 ACTN2 ACTRT2 ACVR1 ADAMTS16 ADAMTS2 ADARB2 ADCY1 ADCY10 ADCY3 ADCY4 ADCY5 ADCY6 ADCY9 ADIPOQ ADRA1D ADRB2 AFF1 AGAP2 AHDC1 AKAP13 AKAP9 AKR1C2 AKT3 AMY2B ANGPT1 ANKFY1 ANKRD30A ANKRD36 ANKRD53 AP2M1 APAF1 APBA2 APBB1 APOF APOH APP APPBP2 AR ARFGEF1 ARFGEF2 ARHGAP24 ARHGAP29 ARL14 ARL5B ARRB1 ASH1L ASPM ATAD2B ATF6 ATP12A ATP1A1 ATP1A2 ATP1A3 ATP1A4 ATP2A2 ATP2B1 ATP2B3 ATP2B4 ATP2C2 ATP4A ATP5F1B ATP6V0A1 ATP7A ATRX AURKA AXIN2 BACE1 BAX BCL11A BCL11B BCL2 BDNF BMP4 BMP7 BMX BRCA1 BRCA2 BTAF1 BTRC C6orf62 CA4 CACNA1C CACNA1D CACNA1H CACNA2D2 CAD CALB1 CALR CAPN11 CARD10 CASK CASP3 CASP8 CASR CATSPER1 CBL CCDC121 CCDC88B CCNA1 CCNB1 CCNB3 CCND2 CCNL1 CCSER1 CCT3 CCT5 CD44 CD81 CDAN1 CDC25B CDC27 CDC42 CDC42BPB CDH1 CDH17 CDH19 CDH2 CDK14 CDK15 CDK18 CDK3 CDK9 CDKN1A CDKN1B CDKN3 CEBPZ CES1 CFH CFP CFTR CHADL CHD1 CHD2 CHD4 CHD7 CHD8 CHRNA4 CHRNA7 CHST2 CHUK CIBAR2 CISH CKAP5 CLCN5 CLIP4 CLK1 CLSTN3 CNTN2 CNTN3 COL14A1 COL18A1 COL1A1 COL1A2 COL24A1 COL2A1 COL3A1 COL4A1 COL4A2 COL5A2 COL5A3 COPS5 COX5A CPSF4 CREBBP CRX CRY1 CSNK1A1L CTCF CTDP1 CTNNA1 CTR9 CUL4A CUL5 CUX1 CUX2 CXCL12 CYP17A1 CYP2E1 DBT DCLK1 DCN DCT DDX17 DDX18 DDX39B DDX41 DDX47 DDX5 DDX50 DDX54 DDX59 DENND5B DHDH DHODH DHX35 DHX8 DICER1 DIRAS3 DLG1 DLG2 DLG5 DNAH12 DNM2 DNMT1 DPP4 DPYD DRD2 DSP DTX2 DVL1 DYRK1A DYRK3 E2F6 EBF1 EDN1 EED EEF1G EEF2 EFCAB13 EFCAB3 EFCAB7 EFNB2 EFTUD2 EGFR EGR4 EHHADH EHMT1 EHMT2 EIF2AK4 ELAVL1 EP400 EPAS1 EPHA1 EPHA10 EPHA2 EPHA5 EPHA6 EPHA7 EPHA8 EPHB1 EPHB2 EPM2A ERBB3 ERCC2 ERCC4 ERN1 ERN2 ESR1 ESR2 ETS1 EWSR1 EXO1 EXOSC10 F5 FAM47B FANCB FBH1 FBXL19 FBXL4 FBXL6 FBXW7 FEZF2 FGFR2 FGFR4 FGR FIG4 FIGN FLNA FLNC FLT1 FLT3 FLT4 FLVCR1 FOS FOSB FOXC2 FOXG1 FOXK1 FOXL2 FOXN2 FOXP1 FOXP2 FPGT-TNNI3K FRYL FRZB FSHR FURIN FZD7 FZR1 GAB1 GAD1 GADL1 GART GAST GATA6 GEM GFM2 GLI1 GLIS1 GLIS3 GMPS GNAS GNAT3 GOLGB1 GPHN GRIN1 GRIN2A GRM1 GRM2 GRM5 GRM8 GSN GUCY1A1 GUCY2D H2AZ1 HACE1 HAS1 HCN4 HDAC1 HDAC2 HDAC3 HDAC4 HDAC5 HDAC6 HEATR5B HECTD2 HERC4 HGFAC HHATL HIPK1 HIPK2 HIPK3 HIVEP1 HK2 HKDC1 HNF4A HSD17B6 HSP90AA1 HSP90AB1 HSP90B1 HSPA12B HSPA13 HSPA1L HSPA5 HSPA6 HSPA8 HSPH1 HTR7 HUNK ICAM1 IDH2 IFIT3 IFNG IGSF10 IKZF1 IL6 IMPACT INA ING5 INHBA INO80 INS INSR IPO7 IQCB1 IQGAP2 IRAK1 IRAK3 IRF2 IRGC IRS1 ITGA2 ITGA4 ITGAM ITGB2 ITGB4 ITIH4 ITSN1 JAK2 JAK3 JARID2 JUN JUND KALRN KAT2A KAT6A KAT6B KCNA1 KCNA4 KCNS3 KDM1A KDM6A KDM7A KDR KIDINS220 KIF13A KIF17 KIF1A KIF1B KIF21A KIF21B KIF26A KIF27 KIF4B KIF5C KIF7 KIFAP3 KLF5 KLF9 KLRC1 KMT2E KPNA2 KRAS KRT19 KRT5 LAMB1 LAMB2 LAMB3 LBR LCAT LCK LEP LGR6 LHCGR LMO7 LNPEP LRCH2 LRFN1 LRFN2 LRGUK LRIG1 LRIG3 LRIT1 LRRC24 LRRC4 LRRC4C LRRC69 LRRC8E LRRTM3 LUM LYN LZIC MAGI3 MAOB MAP1A MAP3K1 MAP3K11 MAP3K15 MAP3K19 MAP3K7 MAP3K9 MAP4K2 MAPK1 MAPK4 MAPK6 MAPK7 MAPK9 MAPKAP1 MAPT MATK MAZ MBD3L1 MBP MCM2 MCM7 MDC1 MDN1 ME2 MED13 MED14 MED23 MEF2C MEF2D MELK MGAT5 MIB1 MICAL1 MME MMP16 MMP3 MMP7 MMRN1 MMS22L MSH6 MST1R MTA1 MTOR MUC15 MUC5AC MUSK MX2 MYB MYF5 MYH11 MYH13 MYH2 MYH7B MYLK4 MYO15A MYO16 MYO3B MYO5A MYO5B MYO9A MYOD1 MYOF MZF1 NBEAL2 NCAM1 NCOA3 NCOA6 NCOR1 NDUFB3 NEK2 NEO1 NEUROD1 NF2 NFATC2 NFKB1 NFYC NIN NLE1 NOS2 NOS3 NOTCH1 NOTCH2 NOX4 NPC1L1 NPHP3 NPR2 NR3C2 NR4A1 NRAS NRCAM NRROS NTRK1 NTRK2 NTRK3 NUP153 NUP93 NUP98 OAS2 OGN OPA1 OPRM1 OR2L3 OR51I1 OR5J2 OR7A5 OR8D4 OSBP OTUB1 OXTR P2RX1 P2RY12 PAK4 PARD3 PAX3 PBRM1 PBX1 PCCA PCDH17 PCK1 PCSK2 PCSK4 PCSK5 PCSK7 PDCD7 PDE10A PDE11A PDE4B PDE4D PDE6A PDE7B PDGFRA PDZRN3 PDZRN4 PEG3 PEPD PER2 PGM3 PGR PGS1 PHEX PHF8 PHLPP1 PIK3C2A PIK3C2B PIK3CB PIK3CD PIK3CG PIKFYVE PITX2 PKD1 PKN1 PLCG1 PLXNA1 PLXNA2 PLXNA3 PMM1 PODNL1 POGZ POLA1 POLD1 POLG POLR1A POLR2B POR POSTN POTEE PPARA PPEF2 PPM1D PPP2CA PPP2R1A PPP3CA PPP5C PRDM10 PRDM14 PRDM16 PRDM5 PRDM9 PRDX3 PRICKLE1 PRKAA1 PRKACA PRKAG2 PRKCA PRKCB PRKCG PRKCQ PRMT8 PROM1 PRPF8 PSMC5 PTBP1 PTCH1 PTEN PTF1A PTK2 PTK2B PTPN22 PTPN23 PTPRN PTPRN2 PVR RAC2 RAD51 RAD51B RAD54B RADIL RAI14 RALA RAPGEF2 RASD2 RBBP4 RELA REM1 RERE REST RFC2 RGN RGS12 RHBDD2 RHO RHOB RHOBTB1 RHOBTB3 RHOH RHOU RHOV RICTOR RIT1 RLF RNASEL ROCK1 RPGR RPL5 RPS6KA1 RPS6KA2 RPS6KA6 RPS6KB1 RPTOR RUNX1T1 RUVBL2 RXFP1 RXRA RXYLT1 SAA4 SCN2A SCN5A SCN9A SEC31B SEL1L SEL1L3 SEMA5B SEMA7A SERPINA1 SERPINA6 SERPINE2 SESTD1 SETBP1 SETD1A SETDB1 SETMAR SF3B3 SGCZ SGK1 SGSM1 SGTB SHANK2 SHC1 SHMT2 SIN3B SIX2 SKAP1 SLC12A1 SLC12A2 SLC12A5 SLC13A1 SLC13A4 SLC17A8 SLC2A2 SLC30A1 SLC30A4 SLC4A8 SLC9A3 SLC9A6 SLIT1 SLIT3 SLITRK5 SMAD4 SMAD7 SMARCA1 SMARCA2 SMARCC2 SMARCD2 SMG1 SMPD2 SMYD1 SNAPC4 SORBS1 SORL1 SOS1 SOX5 SOX9 SP1 SP8 SPAG6 SPPL2A SPRR1B SPTB SREBF1 SREBF2 SRGAP1 SRMS SRRM2 SRSF5 SSRP1 SSTR3 STAT1 STAT3 STAT4 STAT6 STK25 STK32B STUB1 STX16 STXBP5L SUGT1 SUPT5H SUPT6H SYCP1 SYNJ1 SYT7 TAF1 TAF2 TAF3 TANC2 TAS2R39 TCAP TCEA1 TECR TENT4A TF TFE3 TFEB TFRC TGFB1 TGM1 THBS1 THBS3 TIMP1 TJP1 TLR4 TLR7 TLR8 TLR9 TLX3 TMTC1 TMTC3 TNC TNF TNKS TNKS2 TNNC2 TNPO1 TNS1 TNS3 TOMM34 TONSL TOP2A TOP2B TPM1 TPM4 TPX2 TRIB1 TRIO TRPC1 TRPC6 TRRAP TSC1 TSPYL5 TTBK1 TTC13 TTC16 TTC19 TTC24 TTC28 TTLL9 TUBA3D TUBA8 TUBB1 TUBB2A TUBB2B TUBB4A TXK TYR TYRO3 U2AF2 UBA1 UBA52 UBC UBE2D3 UBE2K UBE2N UBE4B UBR5 UMPS USP24 USP29 UTRN VARS1 VCAM1 VCL VEZF1 VRK2 VWF WDR38 WDR90 WEE1 WNK4 WNT1 WNT7A WRN WT1 XKR4 XPO1 XPO5 XPO6 XRN1 XRN2 YEATS4 YTHDC2 YWHAE ZAP70 ZBTB16 ZBTB2 ZBTB40 ZBTB46 ZBTB9 ZDHHC13 ZDHHC17 ZFAND4 ZFP28 ZFP57 ZFP64 ZFP82 ZIC1 ZIM3 ZNF112 ZNF135 ZNF154 ZNF185 ZNF20 ZNF202 ZNF217 ZNF221 ZNF222 ZNF227 ZNF234 ZNF248 ZNF250 ZNF264 ZNF28 ZNF280C ZNF284 ZNF292 ZNF302 ZNF331 ZNF335 ZNF337 ZNF347 ZNF362 ZNF394 ZNF397 ZNF407 ZNF415 ZNF418 ZNF423 ZNF432 ZNF445 ZNF454 ZNF462 ZNF467 ZNF470 ZNF471 ZNF518B ZNF527 ZNF532 ZNF543 ZNF551 ZNF560 ZNF565 ZNF567 ZNF569 ZNF574 ZNF581 ZNF585A ZNF611 ZNF629 ZNF630 ZNF644 ZNF676 ZNF681 ZNF687 ZNF69 ZNF700 ZNF71 ZNF716 ZNF76 ZNF800 ZNF813 ZNF827 ZNF835 ZNF841 ZNF853 ZNF862 ZNF880 ZNF98 ZRANB3 ZSCAN29 ZSCAN30 ZSWIM2 ZW10

Column: pcbi.1012068.s015.xlsx-Genes_used_in_survival_analysis-Unnamed_6
Genes (149): ABCB1 ABCB5 ABCC9 ACACB ACAN ADCY1 ADCY5 ANK1 ANK2 ANO5 APOB ARHGEF5 ATRX BMP5 BRAF C3 CACNA1B CACNA1D CACNA1E CACNA1S CALN1 CD22 CHD8 CHD9 CHL1 CNTNAP5 COL14A1 COL1A2 COL22A1 COL2A1 COL6A1 CPS1 DMD DNAH5 DNAH8 DNAH9 DSP DST EGFR ENPEP EP400 EPHA10 F5 FAT1 FLNA FLT3 FN1 FOXP2 GABRA1 GABRB2 GLI1 GRIK3 GRIN2A GRM8 HERC2 HNF4A HSPG2 IDH1 IGF2BP1 IL4R ITGAX KCNB2 KCNU1 KDR KIF4B KMT2C KMT2D LAMA2 LRFN5 LRP1 LRP2 LRRIQ1 LRRK1 MACF1 MAP3K1 MAP3K19 MATK MGAM MKI67 MUC4 MX2 MXRA5 MYH1 MYH11 MYH13 MYH2 MYH8 MYO15A MYO1B MYO3A NEB NF1 NLRP12 NLRP3 NOS1 NOTCH2 NRXN1 OBSCN PCDHB7 PDGFRA PEG3 PIK3CA PIK3CB PIK3CG PLCL1 POTEE PPEF2 PRDM9 PRKG2 PRPF40B PTEN PTPN11 QKI RAG1 RB1 RB1CC1 RELN RERE ROS1 RPL5 RYR1 RYR2 SCN5A SETD2 SLC26A3 SLC9C1 SLIT3 SPEG SYNE1 SYNE2 TAF1L TG TP53 TPO TRIO TRPA1 TRPC6 TRPV5 TRRAP TTN TUBA3C USP6 VWF WDR90 ZFP42 ZNF208 ZNF292 ZNF407 ZNF831

Column: pcbi.1012068.s015.xlsx-Genes_used_in_survival_analysis-Unnamed_7
Genes (760): AARS1 ABCA1 ABCA4 ABCB4 ABCC3 ABCC4 ABCC5 ABCD2 ABCF1 ABCG2 ABI2 ABL1 ACADS ACE ACTA2 ACTG2 ACTL7B ACTL8 ACTL9 ACTN1 ACTR8 ACTRT1 ACVRL1 ADAM10 ADAMTS2 ADCY10 ADCY2 ADCY6 ADCY8 ADCY9 AIRE AKAP13 AKT1 ALB ALPP AMD1 AMHR2 AMPD1 AMPH ANK3 ANKS3 ANPEP APBB1 APBB1IP APC2 ARFGEF1 ARFGEF2 ARID1A ARID2 ARL6 ARL9 ASAP1 ASB10 ASB2 ASZ1 ATM ATP10A ATP10B ATP11B ATP1A4 ATP2A1 ATP2A3 ATP2B3 ATP4A ATP6V0A4 ATP7A ATP8B4 ATR AXIN1 AXL BAZ1A BAZ2A BCL11A BCL11B BCL2 BCL6 BCL6B BMP2 BMP6 BRCA1 BRCA2 CABP4 CACNA1C CACNA1G CAD CAMK4 CAMKV CAPN1 CAPN6 CAPS2 CASKIN2 CASP1 CASR CCL2 CCNA2 CCNB3 CCNF CD209 CD4 CD44 CD55 CD8A CDC23 CDC42BPB CDH1 CDH13 CDK13 CDKN2B CENPE CFH CFL2 CFTR CGB2 CHAT CHD2 CHD3 CHD4 CHD5 CHD6 CHD7 CHEK1 CHN2 CHRDL1 CHRM2 CHRNA4 CIITA CLEC3A CLPB CNBD2 CNTN3 CNTN4 CNTNAP1 COL17A1 COL1A1 COL4A2 COL4A5 COL4A6 COL5A1 CPN2 CR2 CREBBP CSF2 CTSG CTTNBP2 CUL1 CUX1 CYP1A2 CYP2B6 CYP4B1 CYP7A1 DAO DCHS1 DCK DCLK3 DCN DCTN1 DCX DDC DDX17 DDX3X DDX41 DDX5 DECR1 DGKZ DIAPH2 DICER1 DIS3L2 DKK1 DLG1 DNAJC10 DNAJC6 DNTT DOCK1 DOCK4 DPYD DSC3 DSTYK DVL1 DYNC2H1 DYRK2 ECEL1 EEF1A1 EEF2 EFCAB13 EFNB1 EGR1 EGR2 EGR3 EHMT2 ELAPOR2 ELSPBP1 ENC1 ENO3 EP300 EPB41L3 EPHA1 EPHA3 EPHA4 EPHA5 EPHA6 EPHA7 EPHA8 EPHB1 EPHB2 EPHB4 EPX ERBB2 ERBB3 ERCC6L ERN2 ESPL1 EXOC6B EXOC7 EXTL3 EZH2 F2 FANCI FAT4 FBN1 FBP1 FGA FGFR1 FGFR2 FGFR3 FGFR4 FIZ1 FKBP8 FLNC FLT1 FLT4 FMN1 FOSB FOXA1 FOXJ2 FOXJ3 FOXP3 FOXR1 FOXR2 FREM2 FTSJ1 FUT3 FXR2 FYN GABBR2 GABPB1 GAK GAPDH GATA4 GATA6 GDF5 GFI1 GFPT1 GGT1 GLI2 GLI3 GLIS1 GLS GLUD2 GNAT3 GNB4 GPX1 GRIA1 GRM1 GRM7 GTF2H1 GUCY2D HAGH HAS2 HDAC2 HDAC4 HDAC9 HDLBP HECW1 HELZ2 HERC1 HIPK1 HIPK2 HIPK4 HK2 HK3 HLA-DOB HLTF HNRNPCL1 HSP90AB1 HSP90B1 HSPA12A HSPA1L HSPA6 HSPH1 HTR3A HTR7 HUNK HUWE1 IARS1 ICAM1 IFNG IFT172 IGF1R IGF2R IKZF1 IKZF3 IL6 INHBA INPP5D INPPL1 INS INSR INSRR IPO5 IRAK3 IRS1 ISLR2 ITGA2 ITGA4 ITGAM ITGB2 ITGB6 ITGB7 ITPR1 ITPR2 ITSN1 JAG1 JAK1 JAK2 JAK3 KANK1 KAT2B KAT5 KCNH6 KCNK18 KCNQ1 KDM1A KDM4D KDM5A KDM5C KDM6A KDM6B KDM7A KIAA1549 KIF16B KIF20B KIF21A KIF5C KIF7 KIRREL3 KIT KLC4 KLF11 KLF17 KRAS KRT14 KRT16 KRT8 KRT84 LCT LDLR LGR5 LONRF3 LPAR1 LRBA LRIG3 LRRC55 LRRC66 LRRC7 LRRIQ4 LRRK2 LRTM2 LUM LYN MACROD2 MAGI2 MAOB MAP1B MAP3K15 MAP3K7 MAP3K9 MAP4K1 MAP4K3 MAPK1 MAPK13 MAPK15 MAPK3 MC4R MCL1 MCM4 MECOM MEF2A MEGF6 MEN1 MET MFHAS1 MIB1 MLST8 MMP1 MMP13 MMP3 MMP9 MPHOSPH8 MPL MPP3 MSH6 MSR1 MTF1 MTMR12 MTOR MUSK MX1 MYBL1 MYF5 MYH15 MYH4 MYH7B MYH9 MYLK MYO10 MYO18B MYO1A MYO5B MYO6 MYO7A MYOD1 MYOM2 MYSM1 MZF1 NAP1L1 NCAM1 NCAPG2 NCOA2 NCOR1 NEDD4L NEFH NEK2 NFIB NHS NID1 NIN NME8 NOS3 NOTCH3 NOTCH4 NOX4 NPBWR2 NPEPPS NPR1 NPR3 NR1H4 NR3C2 NRAS NRG1 NRIP1 NSD1 NTN1 NTRK3 NTSR1 NUBP1 NUMA1 OAS2 OASL OCM2 OGDHL OR10A3 OR10AG1 OR10G8 OR14I1 OR2F2 OR2T6 OR4C11 OR4D10 OR4F6 OR4K5 OR51E2 OR52B2 OR52E2 OR5A1 OR5AC2 OR5I1 OR5W2 OR8I2 OR9K2 OTOF PAK4 PARP4 PAX3 PCCA PCK1 PCNT PCSK1 PCSK2 PCSK5 PDE11A PDE2A PDE6B PDE7A PDGFRB PDIA3 PEX1 PGK1 PGR PHF12 PHLPP1 PIK3C2A PIK3C2B PIKFYVE PIP5K1B PITPNA PITPNM3 PITX2 PKD2 PKN2 PKN3 PLAGL2 PLCB2 PLCD1 PLCG1 PLEC PNCK PNPLA6 PNPLA7 PODNL1 POLE POLQ POLR1B POLR2B POLR3B POTEH POU2AF1 POU4F2 PPARG PPARGC1B PPIG PPM1D PPP1R9A PRDM15 PRDM5 PRKAG2 PRKAR1B PRKAR2B PRKCB PRKCD PRKCG PRKDC PRKX PRPF8 PSAT1 PTCH1 PTK2B PTPDC1 PTPN12 PTPN22 PTPRF PTPRG PTPRN2 PTPRZ1 RAD23B RAD51C RAD54L2 RAG2 RANBP6 RBBP6 RBPJL RECQL5 REM1 REN REPIN1 RERGL RET RGPD3 RGPD4 RHBDF2 RHBDL3 RHOQ RICTOR RIPK3 RIPK4 RNF130 ROBO2 RPS6KA2 RPS6KA3 RREB1 RTEL1 RUVBL2 RXFP1 SALL1 SCG2 SCN11A SCN1A SCN2A SCN3A SCUBE2 SELPLG SERPINA3 SERPINB2 SETBP1 SETD1A SETDB1 SH3GL3 SHANK1 SHANK2 SI SIN3A SLC11A1 SLC12A2 SLC13A2 SLC17A7 SLC18A3 SLC22A7 SLC2A14 SLC4A1 SLC6A3 SLC7A5 SLC7A7 SLIT2 SMARCA1 SMARCA2 SMARCA5 SMC1A SMC3 SMG1 SMOC1 SMURF1 SNAI2 SNAP25 SNTG2 SOS1 SOX9 SP4 SPO11 SPTAN1 SPTBN5 SRCAP SRF SRMS ST14 STAT3 STAT6 STS SUFU SUV39H2 SYT13 TAF1 TAF3 TANC2 TBC1D31 TCEA1 TCF12 TCF3 TDRD6 TEK TERT TESK1 TFDP1 TGFA TGFBR2 TGM3 THBS1 THPO TIE1 TJP1 TLR1 TLR2 TLR7 TLR9 TMTC1 TNFSF10 TNKS2 TNNT1 TNS1 TNS3 TONSL TOP1 TOP2B TP63 TRMT1L TRPM1 TRPM4 TRPS1 TSC2 TSPAN16 TTC6 TUBA1A TUBA4A TUBA8 TUBB4A TUBG1 TYK2 TYR UBC UBE3A UGT2B15 UGT2B4 ULK2 UPF1 USP28 USP43 USP9X UTRN UVRAG VARS1 VAV1 VCAN VPS18 VRK2 WDFY2 WDFY3 WDR88 WNT2 WRN WT1 XDH YWHAE YWHAH YY1 YY2 ZAP70 ZBTB2 ZBTB20 ZBTB40 ZFAT ZFP30 ZFP57 ZFX ZIC1 ZIM3 ZNF10 ZNF135 ZNF180 ZNF181 ZNF235 ZNF263 ZNF28 ZNF280C ZNF302 ZNF317 ZNF341 ZNF354C ZNF366 ZNF37A ZNF423 ZNF516 ZNF518B ZNF526 ZNF532 ZNF536 ZNF554 ZNF569 ZNF578 ZNF606 ZNF626 ZNF644 ZNF665 ZNF681 ZNF701 ZNF71 ZNF800 ZNF813 ZNF91 ZNF93 ZNF98 ZRANB3 ZSCAN29
